Paper: PMC6930419
Gene lists read by software from the paper's tables and supplementary files (Rummagene). Names were converted to human gene symbols, whatever the organism studied; row order is not kept.

Column: jcav11p0441.nxml--Univariate
Caption: to analyze the relationship between overall survival time and gene expression evaluated by microarray (U**1**)  Hazard ratio (HR), 95% confidence interval (CI), p values of candidate genes according to Cox univariate and multivariate regressionGene symbolALOX5APACAA2PYGLOAS1NNMTFAHEXTL3B3GALNT1UPP1NQO2MAN1B1CNGA3PIGBHEXACYB561ACADSNPC2SLC12A7ACOX2B4GALT7
Genes (20): ACAA2, ACADS, ACOX2, ALOX5AP, B3GALNT1, B4GALT7, CNGA3, CYB561, EXTL3, FAH, HEXA, MAN1B1, NNMT, NPC2, NQO2, OAS1, PIGB, PYGL, SLC12A7, UPP1
